Paper: PMC5216926
Gene lists read by software from the paper's tables and supplementary files (Rummagene). Names were converted to human gene symbols, whatever the organism studied; row order is not kept.

Column: oncotarget-07-47095-s002.xlsx-A_-_1_week_xenograft-SYMBOL
Caption: found no EC marker and among the downregulated genes, no PGC/GCNIS/seminoma marker was found (**Data S1A**)
Genes (204): ABCA1 ACLY ACTB AHR AIF1 AKR1A1 ALB ANKRD30B ANKRD37 ANOS1 AP3S1 APOBEC3F APOE ARHGAP28 ATG4B BASP1 BAZ2B BCL6 BMP8B BRPF1 BTG1 BTN2A2 C1QA CACYBP CAMTA2 CAPZA2 CARNMT1 CCT6A CCT7 CD68 CD9 CDC42 CEBPB CFP CGB5 CGB8 CHIC2 CHKB CHMP5 CIC CLIP3 CORO1A CR2 CRYAB CSF2RA CSK CSRNP1 CTSB CTSC CXCR4 DCLRE1C DCN DDIT4 DENR DNPEP DOP1B DYRK2 EFEMP1 EIF2AK4 ETFA EVI5 EWSR1 EXT1 FAM174A FBXL5 FBXO3 FBXO33 FBXO4 FDFT1 FILIP1L FLRT3 FOXO4 FTL GCH1 GGNBP2 GNAI2 GPR18 GRINA H2AC4 HACD4 HAUS2 HBA2 HLA-A HMGCS1 HNRNPDL HSD17B8 ICA1 ICA1L ID3 IDH3G IDI1 IFIH1 ILK IRF2BPL KMT2E KPNA2 KRT19 LAMP2 LDLR LGALS1 LLPH MACROH2A1 MAP3K1 MARCKS MED8 MNT MSMO1 MTMR3 NCKAP1 NDUFB6 NFIX NFKBIA NIPBL NRROS OSTF1 P4HA2 PAM PARP6 PCDHB9 PDCD4 PDPK1 PFKFB3 PGK2 PICALM PKM PLA2G2D PMP22 PNCK POR PPP2R3A PPP3CB PPP3R1 PRKCB PSENEN PTP4A2 PURB RAB10 RAC3 RAD51 RAPGEF2 RASGRF1 RAX2 RCN2 RENBP RGS10 RNF213 RSBN1 RSPRY1 S100A6 SCO2 SH3PXD2A SIGLEC12 SKI SLC16A3 SLC25A4 SLC4A5 SLMAP SMAP2 SMARCA2 SMIM14 SNAPC1 SNX2 SOD2 SQLE SREBF1 SRSF5 STRIP2 STX16 STX5 SUCLA2 SUOX SUPT5H SYAP1 SYT11 TBC1D19 TCEA1 TCF4 TCP1 TIMP2 TLE4 TM6SF1 TM9SF1 TMEM156 TMEM259 TNFRSF25 TNFSF14 TRAPPC3 TRIM51 TSC22D1 TSHZ1 TUBA1A UPF2 UQCC2 USP21 VPS41 YIF1A ZBTB20 ZEB2 ZFAND5 ZFC3H1 ZNF160 ZNF223 ZNF786 ZNF93

Column: oncotarget-07-47095-s002.xlsx-B_-_vs_TCam-2_in_vitro_6w-SYMBOL
Caption: found no EC marker and among the downregulated genes, no PGC/GCNIS/seminoma marker was found (**Data S1A**)
Genes (448): A2M AARS1 ABHD12B ACOT7 ACTB ACTG1 ACTL6A ACTN1 ADAMTS9 ADISSP ADM ADSS2 AFP AGT AHSG AIF1 AKIRIN1 ALB ALDOA ALDOC ALYREF ANOS1 ANTXR1 ANXA2 ANXA5 AP1S1 AP2M1 AP2S1 APOA1 APOA2 APOB APOC1 APOE APOH APOM APP ARHGAP23 ARHGAP28 ARID3B ARPC1A ASMTL ATG4B ATP1B3 ATP23 ATP5PB B4GALT5 BACE2 BAIAP2L1 BCL11B BCL2L12 BEX1 BGN BIN1 BMP4 BMPR1A BRI3BP BTF3L4 BTG3 C17orf58 C5 C8orf76 CA2 CA8 CACNA2D2 CACNB2 CACYBP CANX CARD11 CAVIN1 CBS CCDC50 CCDC92 CCL2 CCN1 CCNC CCNQ CCT6A CCT7 CCZ1B CD151 CD24 CD9 CDH11 CDKN3 CDO1 CDX1 CEBPA CERT1 CFAP298 CFAP95 CGA CGB1 CGB5 CGB8 CHMP5 CHPT1 CKS1B CLEC2D CLIP3 CNIH2 CNMD CNN2 COL26A1 COL3A1 COL5A2 COX7A1 CPNE8 CPXM2 CRABP2 CRTAP CSNK1D CSRP1 CSRP2 CST1 CTDSPL CTTN CUEDC1 CXCR4 CXXC5 CYB5R2 CYFIP2 DACT3 DBNDD1 DCK DCPH1 DCTD DDX47 DEGS1 DKK1 DLK1 DMRTA1 DNAJB6 DPPA2 DUSP6 DYNLRB1 ECI1 EDN1 EEF1B2 EFEMP1 EFHD1 EGFLAM EIF1AY EIF4E3 ELOC EMD ENSA EOMES ERP29 EXOSC1 FAIM FAM162B FAR2 FGA FGB FGG FGL1 FHL2 FILIP1 FLRT3 FOXA2 FOXO4 FST FTH1 FXYD5 G6PD GAGE12C GAGE12G GAGE12H GAGE12I GAGE12J GAGE2B GAGE4 GAGE5 GAGE6 GALNT16 GCH1 GCSH GJA1 GLRX3 GLTP GMPS GNG10 GPC3 GPN3 GPX2 GSTO1 GSTO2 GTPBP8 HACD3 HAND1 HBA2 HCAR1 HEG1 HIGD1A HMCES HMG20B HMGN1 HMMR HNRNPA1 HOXC8 HPCAL1 HPX HRAS HTATIP2 ICA1 ID1 ID3 IER3 IFI16 IFI27 IFI6 IKBKG IMPA2 IMPDH1 IRAK1BP1 ITGB1 ITGB5 ITIH2 ITM2B JPT1 KCNIP4 KHDC3L KLF6 KPNA2 LACTB LACTB2 LAMA4 LAMA5 LBH LIN28A LMNA LRRN1 LYN LYPLA1 MAP4K2 MAPK13 MARCKS MCUB MED10 MED30 MERTK MGST2 MICB MITD1 MME MOB4 MRPL18 MRPL22 MRPL39 MSC MSX1 MSX2 MTCP1 MYADM MYH9 MYL1 NBL1 NDUFAF7 NDUFB6 NFIX NIBAN1 NIBAN2 NIP7 NLRP7 NMNAT2 NPFFR2 NQO1 NRBP2 NRIP1 NUAK1 NUDT15 OAT OLFM1 ORM1 ORM2 OSBPL1A PAGR1 PARP8 PCGF6 PDGFRA PEDS1-UBE2V1 PEG3 PFKP PGAM1 PGAM4 PGK1 PHGDH PIN1 PIR PITX1 PITX2 PLAAT3 PLD3 PLEKHB2 PLIN3 PLOD1 PLPP1 PMP22 PODXL POU5F1 POU5F1B PPHLN1 PPIC PPP1CA PPP1R16B PRDM14 PRDX3 PRNP PRR11 PRRX1 PRRX2 PRSS8 PSAP PSAT1 PSD3 PSMA1 PSMC4 PSRC1 PTGES2 PTS PTTG1 PXDN RAB3B RASD1 RBM3 RBP1 RBPJ RCN2 REX1BD RFC4 RHBDF1 RNASE1 RNF11 RNF126 RPL17 RPL39L RPL6 RPL7L1 RPL8 RPLP0 RPS15 RPS2 RPS27L RPUSD3 RRAS2 RRM2 RSPH10B RSPO3 RUVBL1 S100A6 S100A9 SACK1D SCNM1 SDC2 SDCBP SEMA6A SERPINA1 SERPINC1 SERPIND1 SFR1 SFRP1 SGK1 SLC25A43 SLC38A1 SLC39A1 SLC7A1 SMAGP SMARCA2 SMC4 SMCO4 SNX5 SOSTDC1 SOX11 SOX15 SPARC SPINK1 SPRY4 SPSB2 SRF STK25 STMN3 STOM STX16 SUCLA2 SUSD2 SUSD3 TAC3 TACSTD2 TAGLN TAGLN2 TAX1BP3 TCEA1 TCL1A TCL1B TCP1 TEAD4 TF TFDP1 TFPI TFRC TGIF1 THOC3 TIGAR TKT TM7SF3 TMEM126B TMEM14A TMEM158 TMEM160 TMEM191B TMEM41A TMEM43 TMTC1 TNFAIP8 TNMD TPI1 TPM3 TRIB3 TROAP TRPT1 TSC22D1 TSNAX TSPAN13 TSTD1 TTR TUBA1A TUBB6 TUBG1 TYMS UBE2E1 UBE2F UCHL1 UGT2B7 UNC119 UNG VBP1 VCAM1 VCAN VGF VIM VTN WDR1 XAGE2 ZFP42 ZMYND8 ZNF223 ZNF511 ZSCAN10

Column: oncotarget-07-47095-s002.xlsx-B_-_vs_TCam-2_in_vitro_6w-SYMBOL_1
Caption: found no EC marker and among the downregulated genes, no PGC/GCNIS/seminoma marker was found (**Data S1A**)
Genes (388): A2M A4GALT ACTA1 ACTB ACTG1 AFP AGT AHNAK AHSG AIF1 AKIRIN1 ALB ALDH1A3 ALDOA ANGPTL4 ANTXR1 ANXA3 AP1S2 AP2M1 APOA1 APOA2 APOB APOH APOM APP ARID5B ARRB1 ASH2L ATG3 BAMBI BCAT1 BMPR1A C5 CA4 CBS CCDC92 CCN2 CCNB1IP1 CCND1 CCND2 CD24 CD38 CD44 CD70 CD9 CDH26 CDO1 CDV3 CDX1 CFAP95 CGA CGB5 CHST7 CLPX CNR1 COL23A1 COL3A1 COL5A2 COL7A1 COX7A1 CRABP1 CRIP1 CRISPLD2 CXCR4 CYP26A1 CYP2S1 DACT1 DACT3 DCAF4 DCLK1 DCN DDIT4L DDX21 DKK1 DNAJB6 DNMT3B DNMT3L DPPA3 DPPA4 DPPA5 DPYSL3 DUSP5 ECHDC2 EEF1A1 EEF1A2 EFEMP1 EFNA1 EGR1 EIF1AY EIF4E3 ELOVL5 EPHA1 ETV4 F2RL1 FABP5 FAM216A FCGBP FGA FGB FGF19 FGF2 FGG FGL1 FHL2 FJX1 FLRT3 FNDC5 FOLR1 FOS FOXD1 FOXO4 FRAS1 FRAT2 FRMD6 FST FXYD5 FXYD6 FZD7 GABARAPL1 GABRB3 GADD45A GAGE4 GAGE5 GAL GALNT16 GDF3 GFRA1 GJA1 GLIPR2 GPC3 GPM6B GPR160 GPR19 GPRC5C GPX1 GRB7 GSN GSTA2 HACL1 HAND1 HAPLN1 HAS3 HBA2 HDGFL1 HELLS HESX1 HEY1 HEY2 HK1 HLA-A HMGA1 HOXB2 HOXC8 HPRT1 HPX HSPA1A ICAM3 ID2 IFI27 IFI6 IFITM1 IFITM2 IFITM3 IGF1 IGF2BP2 IGF2BP3 IL23A IRAK1 IRS2 IRX6 ISL1 ITIH2 ITLN2 ITM2B ITPK1 ITPR3 JADE1 JADE2 JARID2 JUP KCNF1 KCNK1 KHDC1L LEFTY1 LEFTY2 LGALS1 LHFPL4 LIN28A LITAF LMNB1 LRATD2 LRCH4 LRFN5 LRP4 LRRN1 LUC7L3 MAD2L2 MAGED1 MAL2 MAP2K1 MAP7D1 MCL1 MGST1 MGST2 MRS2 MSTO1 MSX1 MT1G MT1H MT1X MTTP MUC4 MYC MYL1 NANOS3 NEFM NES NFE2L3 NFIB NFIX NIBAN1 NIP7 NLRP2 NMRK2 NODAL NR5A2 NSMAF OLIG3 ORM1 ORM2 P3H2 PABPC1 PAWR PCGF6 PCLAF PDGFRA PDLIM1 PDPN PDZD4 PEDS1-UBE2V1 PGAM1 PGAM4 PGAP6 PHB2 PHLDA1 PIM1 PITPNC1 PITX1 PITX2 PLAAT3 PLAU PLIN2 PLPP2 PLPP3 PMP22 PODXL POLR3G POU5F1 POU5F1B PPP1R1B PRAME PRDM14 PRDX3 PROCR PRPH PRRX1 PSMC4 PTH1R PTPRZ1 QPCT RAP1GAP2 RASL11B RBM3 RBM47 RBPJ RBPMS REXO2 RGCC RGS10 RHBDF1 RHOBTB3 RNF19A RPL14 RPL17 RPL29 RPL34 RPL6 RPLP0 RPLP1 RPRM RPS15 RPS2 RPS24 RPS7 RRAS2 RSPO3 S100A11 S100A6 SCNN1A SEPHS1 SERPINA1 SERPINC1 SERPIND1 SERPINE2 SFRP2 SH2B3 SHISA5 SIRT1 SLC16A9 SLC1A3 SLC25A6 SLC2A1 SLC38A1 SLCO2A1 SMAD7 SMOX SNRPN SNURF SNX5 SOX11 SOX17 SOX2 SPINK1 SPP1 SPRY2 SPRY4 SRGAP1 STC2 SURF6 SYT1 TACC2 TAGLN2 TBC1D23 TCEA1 TCEA3 TCL1B TCP1 TERF1 TET1 TF TFPI TFRC TGFBI TGIF1 TIMP4 TKT TMEFF2 TMEM154 TMEM158 TMEM266 TMEM64 TMT1A TNFRSF10B TNFRSF12A TNFRSF8 TNFSF9 TNMD TOMM20 TP63 TPST2 TRIB1 TRIM51 TRIM71 TRIP6 TTR TWIST1 TXNIP UCHL1 UCKL1 UGP2 UGT2B7 USO1 UTF1 VCAM1 VGF VSNL1 VTN WDHD1 WLS YBX3 ZFP42 ZIC3 ZMYND8 ZNF296 ZNF398 ZNF581 ZSCAN10 ZSCAN2

Column: oncotarget-07-47095-s002.xlsx-C_-_1w_vs_6w-commonly_upregulated_in_TCam-2-deltaSOX2_1w_and_6w
Caption: found no EC marker and among the downregulated genes, no PGC/GCNIS/seminoma marker was found (**Data S1A**)
Genes (12): AIF1 ALB APOE FLRT3 HBA2 ID1 ID3 MARCKS NFIX PMP22 S100A6 SMARCA2

Column: oncotarget-07-47095-s002.xlsx-C_-_1w_vs_6w-Unnamed_7
Caption: found no EC marker and among the downregulated genes, no PGC/GCNIS/seminoma marker was found (**Data S1A**)
Genes (8): ACTB CACYBP CD9 CXCR4 GCH1 ID3 TCEA1 TCP1

Column: oncotarget-07-47095-s002.xlsx-D_-_Non-seminoma_comparison-Gene_Symbol
Caption: found no EC marker and among the downregulated genes, no PGC/GCNIS/seminoma marker was found (**Data S1A**)
Genes (660): ABCC3 ACE2 ACOT12 ACOT7 ACP3 ADAMTS1 ADAMTS5 ADAMTS6 ADCY1 ADD2 ADGRB2 ADGRG6 ADGRG7 ADGRL4 ADM AFP AGR2 AGR3 AGT AK5 AKR1B10 AKR1C3 ALB ALCAM ALDH4A1 ALDOB ALPK2 ALPL AMBN AMOT ANGPT2 ANKRD6 ANTXR1 ANXA13 ANXA4 ANXA8 AOX1 APOA1 APOA2 APOB APOC3 APOH AQP6 ARHGEF10 ARL14 ARRDC3 ART4 ASL ASPH ASPN ATP6V1G3 AVPR2 B3GALNT2 B3GNT5 BACH2 BANF1 BCAS1 BCHE BCL2L14 BCL2L15 BCL7A BDKRB1 BDP1 BMP2 BMP4 BNC1 BRD2 BRSK2 C1QA C1orf105 C1orf116 C1orf21 C1orf56 C4BPB CABYR CACHD1 CAMP CAPG CAPN6 CASD1 CAV1 CAV2 CAVIN2 CBR3 CBX3 CCDC12 CCDC183 CCDC38 CCKBR CCL14 CCN2 CCNG1 CCR9 CCT3 CD2 CD24 CD27 CD302 CD36 CD37 CD40 CD52 CD74 CD81 CD93 CDH1 CDH11 CDH17 CDKN2B CDO1 CEACAM7 CEMIP2 CFAP251 CFTR CGA CHI3L1 CHI3L2 CHMP4C CHODL CIMAP3 CITED2 CKB CLEC4E CNKSR3 CNTN6 CNTNAP2 COL14A1 COL15A1 COL16A1 COL1A1 COL1A2 COL21A1 COL22A1 COL3A1 COL5A1 COL5A2 COL6A2 COL6A3 COL9A1 COLEC12 COPZ2 COX7B2 CPE CPEB1 CPZ CRABP2 CREB3L3 CRIP3 CROT CSGALNACT1 CTHRC1 CTSE CTSV CUX2 CXCL3 CXCL9 CXXC4 CYP19A1 CYP26A1 CYP26B1 CYP3A5 CYTL1 DAAM2 DCAF12L1 DCDC2 DCHS2 DCK DCPH1 DCSTAMP DCX DDC DDIT4L DDX4 DEFB1 DEFB124 DKK1 DMBT1 DMKN DNAJC5B DNASE1L3 DPP4 DPPA4 DPPA5 DSC2 DSC3 DST DYNLT3 EDNRA EDNRB EFNA1 EFS EGFL6 EIF3G ELAVL4 EMCN EMP1 ENTREP1 EPS8 EPS8L2 ESM1 ESRP2 ETV5 EXOC3 EXOSC5 F10 F13A1 F2 FAM13A FAM13C FAM3B FAM3D FAM89A FAT4 FBL FBN2 FERMT1 FERMT2 FGA FGB FGG FHOD3 FLNC FLRT2 FLRT3 FLT1 FLVCR2 FMN2 FMOD FNDC7 FOLH1 FOS FOXA1 FOXD1 FOXE1 FOXF1 FRMD4B FRZB FST FSTL1 FXYD3 FXYD6 FZD1 FZD7 FZD8 GABRP GALNT18 GAS2 GATA2 GATA6 GDF15 GFRA1 GH1 GHR GHRL GIP GJA1 GJB1 GLI3 GLS GLT8D2 GLYATL2 GMPR GNAI1 GNPDA2 GNPNAT1 GP1BA GPA33 GPAT3 GPC3 GPC4 GPM6B GPR83 GREM1 GRINA GSTA1 GSTA2 GSTA3 GSTA5 GUCY2C GULP1 H3C8 H4C13 HABP2 HAL HBB HBG1 HDGFL1 HERC5 HLA-A HLA-DQA1 HLA-DQA2 HLA-DQB1 HLA-DRB3 HM13 HMCN1 HMGA2 HMGB2 HMGCS2 HNF1B HOXA10 HPGD HPX HRH1 HS3ST1 HSD17B2 HSD3B2 HSPA12A HSPB8 HTRA1 IFNG IGDCC3 IGF2 IGFBP3 IHO1 IKZF2 IL12B IL17D IL18R1 IL1R2 IL1RAP IL21R INA INHBA IRX1 IRX3 ISG20 ITGAV ITGAX ITLN1 ITPRID2 KCNJ13 KCNJ16 KCNK1 KDELR3 KHDC1 KHDC3L KL KLF5 KLF9 KLHL10 KLRG1 KRT13 KRT17 KRT18 KRT19 KRT23 KRT8 L1TD1 LAMB1 LAMB2 LAMC1 LDLRAD4 LGALS4 LGI1 LILRB4 LIM2 LIMA1 LIPC LIPG LIPH LMO7 LOX LOXL4 LRIG3 LRP11 LRP2 LRRC1 LRRC17 LRRC19 LSM14B LTB LUM LURAP1L MAEL MAGEA1 MAGEA4 MAL2 MAOA MAP3K13 MARCKS MATN2 MATN3 MCAM MECOM MEIS1 MEIS2 MEST METTL15 MFAP4 MFAP5 MFSD2A MGAM MGP MID1 MLPH MMP1 MMP11 MMP25 MMP7 MPZL2 MRPS12 MS4A5 MS4A8 MTTP MUC13 MUC19 MUC20 MXRA5 MYO6 MYRFL NAALAD2 NAGK NANOG NANOS3 NDUFB3 NECTIN3 NGEF NHERF4 NID2 NKD1 NMNAT2 NPFFR2 NPNT NPTX1 NR1H4 NT5E NUDT11 OGN OLFM4 OLFML3 OLR1 OR2S2 OR2W1 OR52B2 OSBPL10 OVOL2 P2RX5 P4HA1 PAGE3 PAGE5 PAM PANX1 PARM1 PARVA PASD1 PCDH10 PCDH18 PCDH7 PCDHA7 PCDHB14 PCDHB16 PCDHB2 PCDHB5 PCOLCE PCSK6 PDGFRA PDZK1 PEAR1 PERP PF4 PHLDB2 PIEZO2 PITX2 PIWIL2 PKD1L1 PKIB PKNOX2 PLA2G12B PLA2G2D PLA2G7 PLAAT2 PLAC1 PLAC9 PLAGL1 PLAT PLCD4 PLEK2 PLS1 PON2 POSTN POU5F1 PPP2R1A PRAME PRDM10 PRDM6 PRKD1 PRM2 PRSS35 PRUNE2 PSG3 PSG9 PSORS1C1 PTGDS PTGES PTGIS PTPRH PTPRK PTX3 PYGO2 QPCT RAB11A RAP2C RASSF6 RBBP5 RBBP7 RBMXL2 RBP2 RC3H2 RECQL4 REG4 RELA REP15 REPS2 RERG RFX6 RGN RGS7 RHEBL1 RHOU RNASE1 RNASE4 ROBO1 ROBO2 ROR1 RPL18 RPRM RPS2 RPSA RSPO3 RTN2 RTP3 S100A12 S100A16 S100A6 S100P SBSPON SCARF2 SCG2 SCGB1D1 SCGB3A2 SCML1 SCNN1A SDCBP2 SELENOP SELENOW SEMA3C SERPINB5 SERPINE1 SERPINE2 SH3RF1 SHROOM3 SI SIAH2 SIT1 SLAMF7 SLC18B1 SLC1A1 SLC25A30 SLC2A1 SLC30A10 SLC30A8 SLC39A2 SLC3A1 SLC44A3 SLC4A4 SLC7A9 SLIT3 SLITRK6 SMARCA1 SMPX SNAI2 SNAP25 SNX4 SOX4 SOX9 SPANXA2 SPARC SPATS2L SPINK1 SPINK2 SRPX SSPN SST STAP1 STC1 STON1 SULF1 SULT2A1 SYCP3 SYMPK TACSTD2 TCEA3 TCF21 TCL1A TDRD12 TDRKH TEDDM1 TEX36 TEX9 TFAP4 TFF3 TFPI TFPI2 THEMIS THRA TIFAB TM4SF1 TM4SF18 TMEM45A TMEM45B TMPRSS2 TNFRSF17 TOX3 TPD52L1 TRAM2 TREM1 TRIM16 TRIM40 TSPAN1 TSPAN12 TSPAN3 TSPAN8 TTC6 TTR U2AF1L4 UBE2S UBFD1 UGDH UGT2A1 UGT2A3 UGT2B10 UGT2B4 ULBP2 UMODL1 UPK3A USH1C USP36 USP46 VAMP1 VCAN VENTX VGLL1 VIL1 VPS28 VPS72 VRTN VSIG2 VTCN1 WFDC1 WLS WNT5A WWOX WWTR1 ZDHHC20 ZFHX3 ZFHX4 ZNF280A ZNF432 ZNF503 ZNF697

Column: oncotarget-07-47095-s002.xlsx-D_-_Non-seminoma_comparison-Gene_Symbol_1
Caption: found no EC marker and among the downregulated genes, no PGC/GCNIS/seminoma marker was found (**Data S1A**)
Genes (1889): AASDH ABAT ABCA10 ABCA7 ABCA8 ABCA9 ABI3 ABLIM1 ABR ABRA ACADL ACE2 ACOT8 ACP5 ACRV1 ACSBG2 ACSL6 ACTA2 ACTL7A ACTL7B ACTN1 ACTRT3 ACVR2B ACYP2 ADAD1 ADAM19 ADAM2 ADAM20 ADAM29 ADAM30 ADAM32 ADAM8 ADAMDEC1 ADAMTS5 ADCY10 ADCY2 ADCYAP1 ADGB ADGRB3 ADGRE2 ADGRL1 ADGRL3 ADGRL4 ADIRF ADORA2B ADORA3 ADRM1 AFF4 AGBL2 AGO2 AGPAT3 AGTR1 AHI1 AHRR AIF1 AIM2 AIP AK9 AKAP14 AKAP3 AKIRIN1 AKNAD1 AKR1C1 AKR1C2 AKR1C3 AKR7L AKTIP ALDH1A1 ALDH1A3 ALDH1B1 ALDH1L1 ALDH3A2 ALLC ALPL AMIGO2 ANGPTL1 ANGPTL5 ANKEF1 ANKRD11 ANKRD18A ANKRD22 ANKRD23 ANKRD30B ANKRD31 ANKRD42 ANKRD6 ANKRD7 ANKS1B ANP32D ANTXR1 ANXA13 ANXA9 AOAH AOX1 AP1AR AP1G2 AP2B1 AP2S1 APBB1IP APH1B APOA1 APOB APOC1 APOC2 APOD APOE APOL3 APOOL AREG ARFIP1 ARHGAP28 ARHGAP29 ARHGEF10 ARHGEF16 ARHGEF2 ARHGEF28 ARHGEF39 ARHGEF7 ARID3A ARID5B ARIH1 ARL4A ARMC12 ARMC2 ARMC3 ARMC7 ARNT2 ARRDC3 ARSI ART3 AS3MT ASB17 ASB9 ASPH ASPM ASPN ASTN2 ASZ1 ATAD3B ATP11B ATP1A2 ATP6V0D2 ATP6V1E2 ATP8A2 ATP8B3 ATP9A ATRNL1 ATXN3L AURKB AURKC AVPI1 AVPR2 AXDND1 AZGP1 B3GALNT2 B9D1 BANF1 BANF2 BASP1 BATF BATF3 BAX BAZ1A BAZ1B BAZ2B BBOF1 BBS2 BBS5 BBS7 BBX BCHE BCL11B BCL2A1 BCL6 BCL7A BDP1 BEND2 BEST1 BEX1 BEX3 BEX5 BID BLM BOD1L2 BOLL BPI BPIFA3 BRD10 BRIP1 BRWD3 BTG4 BTLA C10orf120 C10orf53 C10orf62 C10orf95 C14orf132 C16orf46 C19orf33 C1QA C1QB C1QC C1QTNF3 C1orf105 C1orf146 C1orf185 C1orf21 C1orf35 C1orf87 C20orf144 C20orf173 C22orf23 C3orf22 C4BPB C4orf17 C6 C6orf118 C7 C9orf43 C9orf57 CA13 CA6 CA8 CAB39L CABCOCO1 CABS1 CABYR CACNA1G CACNG4 CAGE1 CALB2 CALR3 CAMK2N1 CAMK4 CAMP CAND2 CAPG CAPN11 CAPN2 CAPSL CAPZA1 CAPZA2 CAPZA3 CARF CARMIL1 CARTPT CAST CATSPER2 CATSPERB CATSPERE CATSPERT CAV1 CAV2 CAVIN2 CAVIN3 CBL CBY2 CCDC110 CCDC12 CCDC125 CCDC136 CCDC171 CCDC172 CCDC183 CCDC185 CCDC38 CCDC42 CCDC54 CCDC62 CCDC68 CCDC7 CCDC80 CCER1 CCIN CCL11 CCL18 CCL19 CCL3 CCL3L1 CCL4 CCL5 CCM2 CCN2 CCN5 CCN6 CCNA1 CCR5 CCT3 CCT6B CCT8L2 CD160 CD2 CD24 CD27 CD300A CD300LG CD36 CD37 CD38 CD3D CD40LG CD44 CD48 CD52 CD53 CD72 CD74 CD8B CD93 CD96 CD99 CDC37L1 CDCA3 CDH11 CDH19 CDH23 CDH3 CDK11A CDK15 CDK20 CDK4 CDK6 CDKN2B CDS1 CDT1 CDX1 CEACAM6 CEBPA CELA2B CENPA CEP112 CEP126 CEP192 CEP295 CEP43 CEP57L1 CEP70 CETN1 CETN3 CFAP100 CFAP107 CFAP126 CFAP141 CFAP206 CFAP43 CFAP44 CFAP45 CFAP52 CFAP53 CFAP58 CFAP70 CFAP91 CFAP97 CFD CFL1 CFL2 CHCT1 CHD7 CHGB CHI3L1 CHIT1 CHL1 CHML CHODL CHPT1 CHRDL2 CHRM3 CHST2 CHST3 CHST9 CIB4 CIITA CILP CIMAP1C CIMIP1 CIP2A CITED1 CITED2 CKB CLC CLEC10A CLEC12A CLEC12B CLEC3B CLEC4E CLGN CLIP4 CLK4 CLPB CLPTM1 CLU CMTM1 CMTM2 CNKSR3 CNOT3 CNRIP1 CNTD1 CNTN4 COIL COL11A2 COL15A1 COL16A1 COL1A2 COL21A1 COL22A1 COL9A1 COP1 COPRS COPZ2 COX7B2 COXFA4L3 CPA3 CPE CPEB2 CPXCR1 CR2 CRACD CRISP2 CRISPLD2 CRTAM CRY1 CRYAB CRYBG3 CRYGD CSGALNACT1 CSNK1G1 CSRP2 CST7 CSTA CTNNA2 CTNNAL1 CTSS CTSV CUX2 CX3CR1 CXCL10 CXCL11 CXCL14 CXCL16 CXCL9 CXCR2 CXCR4 CXCR6 CXXC4 CYB5R2 CYBA CYLC1 CYLC2 CYP11A1 CYP17A1 CYP19A1 CYP26B1 CYP2S1 CYP39A1 CYP51A1 CYRIA DAAM2 DACH1 DAPP1 DAW1 DAZL DCAF12 DCAF12L1 DCAF6 DCDC2 DCN DCUN1D3 DCUN1D4 DCX DDIT4L DDX23 DDX25 DDX4 DDX6 DEFB119 DEFB123 DENND1C DESI2 DGCR8 DGKH DGKZ DHCR24 DIRAS3 DISC1 DISP1 DKK3 DLEC1 DLG3 DLL3 DLX6 DMD DMRTC1 DNAAF1 DNAAF6 DNAH2 DNAH7 DNAH8 DNAI2 DNAI3 DNAI4 DNAJA4 DNAJB4 DNAJB7 DNAJC12 DNAJC18 DNAJC5B DNALI1 DNPEP DNPH1 DOCK2 DOCK6 DORIP1 DPM2 DPPA3 DPPA4 DPT DPY19L2 DPYSL4 DQX1 DRC3 DRC8 DSP DUSP1 DYDC1 DYNC1I1 DYNLRB1 DYNLRB2 DYNLT2 DYRK3 DZIP1 EAF1 EBF1 ECM2 ECRG4 EDNRA EDNRB EFCAB11 EFHB EFHC2 EID3 EIF3G EIF4EBP1 EIF5A2 ELF3 ELOF1 ELOVL5 EMCN EMP1 EMX2 ENO2 ENPP5 ENSA ENTREP1 EPB41L3 EPB42 EPDR1 EPHA10 EPHX3 EPM2A EPPIN EPS8 EQTN ERBB3 ERC1 ERCC4 ERICH1 ERICH3 ERLIN1 ERO1B ETHE1 ETV4 EVA1C EVI2A EXOSC5 F10 F13A1 F3 FABP4 FABP7 FAM114A2 FAM13A FAM13C FAM162B FAM227B FAM24A FAM3B FAM47A FAM47B FAM53B FAM76B FAM81B FAM9B FANCB FANCD2OS FANK1 FARSB FASLG FASTK FATE1 FBL FBLN2 FBN2 FBN3 FBP1 FBXL13 FBXL3 FBXO15 FBXO25 FBXO3 FBXO31 FBXO34 FBXO39 FBXO45 FBXW10 FCER1A FCER1G FCN1 FDCSP FEM1B FEM1C FERMT3 FEZ1 FGD1 FGL2 FHL1 FHL2 FHL5 FHOD3 FKBP6 FLACC1 FLAD1 FLRT2 FMN2 FMNL1 FMR1NB FNDC11 FOS FOXD1 FOXG1 FOXN2 FOXO4 FPR1 FRMPD1 FSCB FSCN3 FSD1L FTMT FUOM FUT9 FYB1 FYB2 FZD1 FZD3 FZD5 G0S2 GABRE GADD45A GAGE1 GAGE6 GALC GALNT15 GALNT18 GALNTL5 GAPDH GARIN2 GARIN3 GARIN4 GARNL3 GATA2 GATA3 GATA6 GATM GBP1 GBP5 GBX2 GCGR GDF10 GDF9 GDPD1 GDPD4 GFAP GFPT2 GHR GHRL GID4 GIMAP4 GIMAP7 GINS4 GIP GJA1 GJB1 GK2 GLA GLB1L GLCCI1 GLDC GLRB GLRX2 GLS GLT8D2 GMCL2 GMFG GNAI1 GNAO1 GNAS GNB2 GNG2 GNG7 GNLY GNPDA2 GNPNAT1 GOLGA6A GP1BA GP6 GPAT3 GPC5 GPM6B GPR158 GPR160 GPR171 GPR37 GPRC5A GPRC5C GPSM3 GPX2 GRAMD1B GRAMD1C GRB14 GREB1 GRK4 GRM8 GRN GSG1 GSTA1 GSTA2 GSTA3 GSTA5 GSTM3 GTSF1L GULP1 GYPC GZMA GZMB GZMH GZMK H1-4 H1-7 H2AC16 H2AC17 H2AC6 H2AP H2BC11 H2BC13 H2BC14 H2BC17 H2BC5 H3C11 H3C8 H4C12 H4C13 H4C2 H4C4 H4C6 HAVCR2 HBB HBE1 HCAR2 HCFC2 HCK HCLS1 HEATR9 HEMGN HERC4 HIC2 HINT3 HIPK3 HK2 HLA-DMB HLA-DOA HLA-DPA1 HLA-DQA1 HLA-DQA2 HLA-DQB1 HLA-DRA HLA-DRB1 HLA-DRB3 HLA-E HLA-F HLA-G HMGB3 HMGB4 HMGCS2 HMGN5 HNRNPUL1 HOOK1 HORMAD2 HOXD8 HPDL HPN HPR HPX HS3ST1 HSD17B12 HSD17B3 HSD17B4 HSD17B6 HSD3B2 HSF2BP HSFY1 HSPA12A HSPA1L HSPA2 HSPA4L HSPB3 HSPB8 HTRA1 IBA57 ICAM1 ICOS IDH2 IDO1 IER5 IFI30 IFNG IFT172 IFT38 IFT54 IFT57 IFT80 IFT88 IGF1 IGF2 IGF2BP1 IGFBP7 IGSF11 IGSF6 IHO1 IKZF1 IL10RA IL13RA2 IL17D IL1A IL1R1 IL1R2 IL21R IL2RB IL2RG IL32 IL6R IL6ST INAVA ING4 INHBB INKA1 INPP1 INSL3 IQCF1 IQCF2 IQCF3 IQCH IQGAP2 IRAK1 IRX1 IRX6 ISG15 ISG20 ISG20L2 ISOC2 ITFG1 ITFG2 ITGA2 ITGA8 ITGAL ITGAV ITGAX ITGB2 ITIH3 ITK ITM2C ITPRID2 IZUMO1 IZUMO2 IZUMO4 JADE3 JAK1 JAM2 JAM3 JAZF1 JCHAIN JUP KATNAL1 KATNAL2 KCND1 KCNJ14 KCNK4 KCNK9 KCNMB4 KCTD8 KDM4D KHDC3L KIAA0408 KIAA1217 KIAA1328 KIF1A KIF22 KIF26A KIF27 KIF2B KIF5C KIFC1 KLB KLF9 KLHDC1 KLHDC9 KLHL10 KLHL4 KLK2 KLK8 KLRB1 KLRC2 KLRG1 KNL1 KRT13 KRT17 KRT23 KRT31 KRTAP3-1 LAIR1 LALBA LAMA2 LAMB1 LAMB2 LAMC3 LAPTM5 LAX1 LCA5L LCK LDHAL6A LDHAL6B LDHC LDLR LDLRAD1 LDLRAD4 LECT2 LEMD1 LGALS2 LGALS8 LGR4 LGR6 LHCGR LHFPL5 LIG4 LILRA4 LILRB1 LILRB2 LILRB3 LILRB4 LIM2 LIN7A LIPG LLGL2 LMBRD1 LMNB2 LMO7 LMOD1 LNPK LOX LOXHD1 LOXL4 LPIN1 LRATD1 LRFN5 LRIT1 LRP11 LRP2BP LRP6 LRP8 LRRC17 LRRC18 LRRC27 LRRC34 LRRC36 LRRC3B LRRC46 LRRC49 LRRC51 LRRC74A LRRIQ3 LRRN1 LRRN3 LSM7 LTB LTC4S LY6E LY6K LY75 LYN LYPD4 LYZ LYZL1 LYZL4 LYZL6 MACROD2 MAEL MAGEA1 MAGEA4 MAGEA6 MAGEA9 MAGEB4 MAGEC1 MAGEC2 MAGEH1 MAGI2 MAMDC2 MAMLD1 MAOA MAOB MAP3K13 MAP3K19 MAP6 MAPK10 MAPK13 MAPK4 MAPK8 MAPKAPK2 MAPRE3 MAPT MARCHF1 MARCHF3 MARCHF7 MARCHF8 MATN2 MBD3L1 MBD5 MBNL2 MBNL3 MCFD2 MCM10 MCM5 MCMDC2 MDH1B MDN1 ME1 ME3 MEF2D MEIS1 MEIS2 MEOX2 METAP1 MEX3B MFAP2 MFAP3L MFHAS1 MGARP MGP MGST1 MID1 MINDY1 MIS18BP1 MKI67 MLF1 MLF2 MLLT10 MMD MMP12 MMP20 MMP23B MMP25 MMP9 MNS1 MORN5 MOSMO MPDU1 MPP7 MPPED2 MRGBP MRO MROH7 MRPL23 MRPL48 MS4A14 MS4A2 MS4A5 MS4A6E MSH4 MSMO1 MSRB3 MT1H MT3 MTARC2 MTTP MTUS1 MTUS2 MUC19 MXRA7 MYBL2 MYCL MYEF2 MYH11 MYL5 MYL9 MYO1B MYO6 MYOC MYOM2 MYOZ2 NAA30 NAALAD2 NANOG NANOS3 NAP1L3 NAP1L5 NAV1 NCAM1 NCAM2 NCF1 NCOA2 NCOA3 NDFIP1 NDFIP2 NDRG4 NECTIN3 NEDD1 NEFM NEK10 NEK4 NFAM1 NFE2 NFIA NFXL1 NGEF NHLH1 NIPSNAP3A NKAPL NKX3-1 NLGN1 NLRC4 NLRP9 NME5 NME8 NMNAT2 NOL4 NOP16 NOSTRIN NPM3 NPTX2 NR2F2 NR3C2 NRBP1 NRG4 NT5E NUDT1 NUP210L NXF3 OAZ3 ODAD2 ODAD4 ODC1 ODF1 ODF2 ODF4 OGDHL OGN OLFM1 OMD OPHN1 OPN3 OPN5 OR4M2 OR4N4 OR52I1 OSBPL10 OSCP1 OSGEP OSR2 OTP OTUD5 OXCT2 OXR1 P2RX5 PA2G4 PACRG PACSIN1 PAGE1 PAGE5 PAK6 PALM2AKAP2 PALMD PAM PANX1 PAPOLB PAPPA2 PAQR3 PARM1 PARP14 PARVA PASD1 PATJ PCDH10 PCDH17 PCDH18 PCDH20 PCDHA7 PCDHB10 PCDHB14 PCDHB15 PCDHB16 PCDHB2 PCDHB5 PCDHB6 PCDHB7 PCDHGA10 PCDHGA4 PCDHGB5 PCSK1N PCSK2 PCSK6 PDCL2 PDE8B PDGFC PDGFRA PDHA2 PDILT PDK4 PDPN PDXK PDZD2 PDZD8 PDZRN3 PDZRN4 PEAR1 PENK PFN2 PFN4 PGAM2 PGAP4 PGBD4 PGK2 PGR PGRMC1 PHC1 PHF5A PHF7 PHIP PHLDA2 PHLDA3 PHYH PIAS2 PICALM PIERCE1 PIF1 PIKFYVE PILRA PIM1 PIN4 PIWIL1 PJA1 PKD2L2 PKDREJ PKN2 PKNOX2 PLA2G2D PLA2G4A PLA2G5 PLA2G7 PLAAT1 PLAAT3 PLAAT5 PLAC8 PLAC9 PLAT PLCB2 PLCD1 PLCH1 PLCZ1 PLD3 PLEK2 PLN PLOD1 PLPP3 PLPP4 PLPPR4 PLSCR2 PLSCR4 PLXNA2 PLXNB3 PMAIP1 PMF1 PMFBP1 PNCK PNOC POLI POLQ POU2AF1 POU5F1 PPARGC1A PPARGC1B PPIL6 PPP1CA PPP1R12A PPP1R13B PPP1R17 PPP1R1C PPP1R2C PPP1R36 PPP1R3B PPP1R3C PPP2R1A PPP2R3C PPP3CA PPP3R2 PPP4R4 PPT2 PRB4 PRDM1 PRDM5 PRDM6 PREX1 PRH1 PRH2 PRIM2 PRKAA1 PRKACG PRKAR1A PRKAR2A PRKAR2B PRKCA PRKCSH PRKD1 PRM1 PRM2 PRM3 PRND PRODH PRPS2 PRR11 PRSS35 PRSS55 PRUNE2 PSMA8 PSMB9 PSORS1C1 PSORS1C2 PTBP1 PTGDS PTGES PTGFR PTGIS PTN PTPN13 PTPN21 PTPN6 PTPRC PTPRCAP PTPRN2 PTX3 PWWP3B PYCR2 PYHIN1 RAB11A RAB27B RAB42 RABAC1 RAC2 RAD54L RAD9B RALGAPA2 RALGPS2 RAP1GAP2 RASL11B RASL12 RASSF8 RB1 RBBP7 RBM14 RBM27 RBMY1F RBP1 RCAN2 RCC1L RECQL4 REEP1 REG1B REG3A REG3G RFK RFXAP RGN RGS1 RGS22 RGS5 RHEBL1 RHOU RMDN2 RNASE1 RNASE11 RNASE4 RNASE6 RNASEH2A RNF125 RNF126 RNF133 RNF141 RNF148 RNF168 RNF17 RNF19B RNF32 RNPEPL1 ROBO1 ROCK1 ROPN1 ROPN1B ROPN1L ROR1 RPGRIP1 RPL10L RPL18 RPL27 RPRD1A RPRM RPS2 RPS26 RPS6KB2 RPSA RPUSD2 RPUSD3 RRM2 RRP9 RSPH1 RSPH3 RSPH4A RSPH9 RSPO3 RTKN2 RTL9 RTN2 RUNX1T1 RUNX3 RXFP4 S100A16 S100A9 S100Z SALL4 SAMD15 SAMD4A SAMD8 SARDH SATL1 SAXO1 SBSPON SCAND3 SCARF2 SCCPDH SCGB3A2 SCML1 SCN9A SCOC SCP2D1 SCRG1 SCRIB SCUBE3 SCYL2 SDC3 SEL1L2 SELENOP SEMA3C SERAC1 SERP2 SERPINA1 SERPINA3 SERPINA5 SERPINE2 SERPINF1 SERPINI1 SERTAD3 SESN1 SESN3 SF3B4 SFRP4 SFXN2 SGCE SGO1 SGTB SH2D2A SH3GL2 SH3GL3 SH3RF1 SH3RF2 SH3TC2 SHC4 SHCBP1L SHKBP1 SHOC1 SIAE SIGIRR SIPA1L2 SIRPD SIT1 SKA1 SLA SLA2 SLAMF7 SLAMF8 SLC12A2 SLC13A4 SLC15A3 SLC16A1 SLC16A7 SLC18B1 SLC19A1 SLC19A2 SLC22A16 SLC22A3 SLC22A7 SLC25A21 SLC25A27 SLC25A30 SLC25A31 SLC27A6 SLC28A3 SLC2A5 SLC30A4 SLC35D1 SLC35F4 SLC38A1 SLC44A3 SLC51A SLC6A16 SLC9A7 SLCO1A2 SLCO6A1 SLITRK4 SLITRK6 SMARCA1 SMC1B SMCP SMOC2 SNAP23 SNAP25 SNAP91 SNRPA SNRPB SNTG2 SNX14 SNX22 SNX27 SOFU1 SORCS1 SORCS3 SOX15 SOX17 SOX30 SOX4 SOX5 SOX6 SOX9 SPA17 SPACA1 SPACA3 SPACA9 SPAG16 SPAG17 SPAG6 SPAG8 SPAM1 SPANXA2 SPANXB1 SPANXC SPARC SPARCL1 SPART SPATA12 SPATA16 SPATA19 SPATA22 SPATA3 SPATA32 SPATA33 SPATA4 SPATA46 SPATA6 SPATA6L SPATA9 SPATS1 SPC25 SPDYA SPESP1 SPINK2 SPINK5 SPMIP3 SPMIP5 SPMIP6 SPO11 SPPL3 SPRR2F SPTBN1 SPTLC1 SPZ1 SRD5A3 SRL SRPX SSX3 SSX4 ST3GAL1 ST6GALNAC2 ST6GALNAC3 STAC STAC3 STAG3 STAR STARD10 STARD13 STARD6 STARD8 STAT1 STK31 STK33 STK4 STON1 STX10 STX6 STXBP5L SUCNR1 SUGCT SULF1 SULT1C2 SUPT20H SWT1 SYCE1 SYCE2 SYCP1 SYCP2 SYNE1 SYPL1 SYT4 SZRD1 TAB2 TAC3 TAF7L TBC1D10C TBC1D21 TBC1D31 TBC1D32 TBC1D8B TBL2 TBX22 TBXT TC2N TCEAL1 TCEAL3 TCEAL4 TCEAL5 TCEAL6 TCEAL7 TCF21 TCFL5 TCL1A TCN2 TCP10L TCP11 TDRD6 TDRD9 TEKT1 TEKT3 TESMIN TET1 TEX101 TEX12 TEX14 TEX15 TEX35 TEX55 TF TFAP4 TFDP1 TFEC TFPI TGFBR3 TGM5 THAP2 THAP5 THAP6 THBS4 THOC2 TICRR TIFAB TIGD4 TIMELESS TIMM13 TIMP2 TIMP3 TIPE2 TJP1 TKTL1 TKTL2 TLE5 TLR8 TM4SF1 TM7SF2 TMBIM4 TMC6 TMCO2 TMCO5A TMEFF2 TMEM100 TMEM131L TMEM132A TMEM217 TMEM270 TMEM31 TMEM35A TMEM44 TMEM45A TMEM47 TMEM63A TMF1 TMX4 TNF TNFAIP6 TNFSF13B TNIK TNNT1 TNP1 TOB1 TOMM20L TOMM40 TOR3A TP53TG3 TPD52 TPD52L1 TPD52L3 TPGS2 TPP2 TPPP2 TPRG1 TPST1 TPTE TRAF3IP3 TRANK1 TREM2 TRHDE TRIB3 TRIM16 TRIM28 TRIM4 TRIM42 TRIM69 TRMT2A TRPC4AP TRPM4 TRPM7 TSACC TSBP1 TSC22D1 TSGA10 TSHZ2 TSNAXIP1 TSPAN1 TSPAN12 TSPAN16 TSPAN19 TSPAN5 TSPAN8 TSPAN9 TSPY2 TSPYL1 TSSK2 TSSK3 TSSK4 TSSK6 TTC12 TTC21A TTC29 TTC39A TTC39B TTC6 TTC8 TTK TTLL11 TTYH3 TUBE1 TUBGCP3 TULP2 TXNDC2 TXNRD3 TYROBP U2AF1L4 UAP1 UBALD2 UBD UBE2C UBE2U UBFD1 UBL4B UBR2 UBR7 UBXN10 UBXN4 UCP2 UGT2B4 UGT8 ULBP2 ULK4 UNC5C UQCRB USF2 USP18 USP28 USP32 USP45 USP46 USP48 USPL1 UTRN VAMP8 VASN VASP VCL VCX3A VEGFD VENTX VGLL3 VIT VLDLR VMP1 VNN1 VNN2 VPS13B VPS4B VPS72 VRTN VSIG1 WASF1 WASL WDR31 WDR55 WDR74 WFDC1 WFDC3 WFDC6 WFIKKN2 WLS WT1 WWOX XCL1 XRCC1 XXYLT1 YBX2 YIF1A YPEL1 YPEL2 ZAN ZBTB20 ZBTB32 ZBTB38 ZC2HC1C ZC3H18 ZCCHC14 ZCWPW2 ZDHHC20 ZEB1 ZFAND4 ZFHX4 ZFP91 ZIC1 ZMYND10 ZMYND12 ZMYND8 ZNF165 ZNF234 ZNF280A ZNF280B ZNF335 ZNF385D ZNF432 ZNF462 ZNF511 ZNF521 ZNF536 ZNF543 ZNF589 ZNF607 ZNF618 ZNF683 ZNF697 ZPBP ZPBP2 ZSWIM2

Column: oncotarget-07-47095-s002.xlsx-D_-_Non-seminoma_comparison-Commonly_upregulated_in_non-seminomas_versus_seminoma_and_TCam-2-deltaSOX2_versus_TCam-2_in_vitro
Caption: found no EC marker and among the downregulated genes, no PGC/GCNIS/seminoma marker was found (**Data S1A**)
Genes (42): AFP AGT ALB ANTXR1 APOA1 APOA2 APOB APOH BEX1 BMP4 CD24 CDH11 CGA COL3A1 COL5A2 CRABP2 DKK1 FGA FGB FGG FLRT3 FST GAGE6 GJA1 GPC3 MARCKS MGST2 PDGFRA PITX2 PMP22 PRRX1 RBP1 RSPO3 S100A6 SERPINC1 SFRP1 SPINK1 TF TFPI TSC22D1 TTR UGT2B7

Column: oncotarget-07-47095-s002.xlsx-D_-_Non-seminoma_comparison-Commonly_downregulated_in_non-seminomas_versus_seminoma_and_TCam-2-deltaSOX2_versus_TCam-2_in_vitro
Caption: found no EC marker and among the downregulated genes, no PGC/GCNIS/seminoma marker was found (**Data S1A**)
Genes (52): ACOT7 ACTN1 ALYREF ANXA2 AP2S1 BCL11B BTF3L4 C8orf76 CDO1 CKS1B CNN2 CSRP2 CUEDC1 CXCR4 CYFIP2 DYNLRB1 EEF1B2 ENSA FTH1 FXYD5 GPX2 IFI16 LYN LYPLA1 PLD3 PLEKHB2 PLOD1 POU5F1 PPP1CA PRR11 PTGES2 PXDN RAB3B RNF126 RPL8 RPS15 RPS2 RPUSD3 RRM2 RUVBL1 SCNM1 SLC38A1 SOX15 SPSB2 TAC3 TCL1A TEAD4 TRIB3 TROAP UCHL1 UNC119 ZNF511

Column: oncotarget-07-47095-s003.xlsx-Tabelle1-Gene
Caption: Germany (transfection ratio 5 : 1; μl FuGeneHD : μg pX330) (Figure S1 A, **Table S2**)
Genes (31): AFP BMP4 CRIPTO DNMT1 DNMT3A DNMT3B DNMT3L DPPA3 EOMES FOXA2 GAL GAPDH GDF3 HAND1 ID1 ID3 JARID2 LEFTY1 LEFTY2 LIN28A NODAL PAX6 PRAME PRDM1 PRDM14 SOX17 SOX2 TET1 TFAP2C ZFP42 ZIC3
